Paper: PMC6322333
Source: Rummagene, which extracts columns of genes from supplementary tables. Genes are given as human symbols even where the study used another organism, and not in the table's order.

Column: 13148_2018_607_MOESM1_ESM.docx-1-gene
Caption: particular, the assay showed a 4.5 Mb deletion from the COL6A3 gene to the PDCD**1**  Table S1. Clinical characteristics and molecular analysis of patients included in the present study. Abbreviations and symbols: ID, identification number; F, female; M, male; ↑, value not available but reported as above reference range; ↔, value not available but reported as in range; ↓, value not available but reported as below reference range; SS, short stature; Ob, obesity; RF, round/dysmorfic facies; Br, brachydactyly; MR, mental retardation and/or behavioural defects; OS, ectopic ossification. The molecular diagnosis age is reported in years. Biochemical values outside the normal range are highlighted in bold. For PTH, the normal range is 10–65 pm/mL; for TSH, the normal range is 0.4–3.9 mU/L; for calcemia, the normal range is 9.0–10.5 mg/dL; for phoshpatemia, the normal range is 2.8–4.5 mg/dL. Table S2. Table resuming analysed variable number tandem repeats (VNTR), MLPA probes and gene location in the 2q37 region of deleted patients. Abbreviations: het, heterozygous; homo, homozygous; del, deleted. (DOCX 47 kb)
Genes (50): ANKMY1, OTOS, STK25, OR6B2, ABCB7, NDUFA10, PASK, GPC1, HDLBP, D2HGDH, DTYMK, KIF1A, SNED1, OR6B3, RBM44, PPP1R7, LRRFIP1, DUSP28, CAPN10, FARP2, TWIST2, THAP4, COPS9, ERFE, ATG4B, PRR21, IFT54, ILKAP, AGXT, HDAC4, GPR35, COL6A3, GAL3ST2, UBE2F, AQP12B, MTERF4, PER2, PDCD1, HES6, RAMP1, ING5, SCLY, ANO7, RNPEPL1, BOK, AQP12A, ASB1, ESPNL, NEU4, KLHL30
